Source: Rummagene, which extracts columns of genes from supplementary tables. Genes are given as human symbols even where the study used another organism, and not in the table's order.

Genes (20): CTNNB1 EGFR FLT1 FN1 GJA1 ITGA5 KRT19 MAPK3 MME NOTCH1 PECAM1 SERPINE1 SNAI1 SOX9 TGFB1 TGFBR2 TJP2 TWIST1 WNT5A ZEB1
Column: NIHMS2067606-supplement-Supplementary_Figures_1-5_plus_Table_1.pdf-1-Name

Genes (5): CAV2 CDH2 PTPRC VIM ZEB1
Column: NIHMS2067606-supplement-Supplementary_Figures_1-5_plus_Table_1.pdf-2-Name

Paper: PMC12048087
